Gene lists read by software from the paper's tables and supplementary files (Rummagene). Names were converted to human gene symbols, whatever the organism studied; row order is not kept.

Genes (6): ANKDD1B, C12orf43, INTS8, IMP3, MACF1, SCYL1
Column: dmj-2025-0041.nxml-Table_2-Gene_name

Genes (11): SIN3A, MAPKBP1, SIPA1, NRBP1, FERRY3, GCKR, ERI1, RAI1, PINX1, SREBF1, ABO
Column: dmj-2025-0041.nxml-Table_4-Differential_expression_P_valueb

Genes (12): SURF1, KRTCAP3, TOM1L2, XKR6, OASL, RELA, PTPN9, PLA2G4B, GCKR, PPP1R3B, ERI1, SURF6
Column: dmj-2025-0041.nxml-Table_4-Cell_type

Genes (50): MFHAS1, SIPA1, CCDC88C, TSPAN3, FAM234A, TP53INP1, PAM, GCKR, CEP68, IDE, SIN3A, ATXN7, TGFBR3L, HNF1A, RGS17, RALY, THADA, TYRO3, MAPKBP1, ADCY5, MACF1, IGF2BP2, ACSL1, MSRA, ZMIZ1, SCYL1, FBRSL1, SPTBN5, UBE2E2, BLK, SREBF1, TTLL6, PINX1, NRBP1, ANKFY1, BCAR1, XKR6, ZZEF1, INTS8, RPAP1, ANK1, ERI1, ABO, IMP3, ANKDD1B, C12orf43, NKX6-3, LINGO1, GIPR, RAI1
Column: dmj-2025-0041-Supplementary-Table-2.xlsx-Sheet1-Unnamed_3

Paper: PMC12813400
